Paper: PMC9054854
Gene lists read by software from the paper's tables and supplementary files (Rummagene). Names were converted to human gene symbols, whatever the organism studied; row order is not kept.

Column: 42003_2022_3353_MOESM8_ESM.xlsx-Supplementary_Data_6-Unnamed_3
Caption: 43,074 meQTLs (p-value < 1.35e–8, F test: conventional vs. null model) that mapped to 12**6**  Supplementary Data 6
Genes (259): SRMS, ZCCHC14, S100A14, PRR16, FBXL16, SYNGAP1, ZC3H12D, CARMIL2, LMTK1, CCS, RBAK, GALNT9, LUC7L2, EP400, TCEANC2, MRAP2, RBP7, SYCE1, SLC35E2B, NOD1, TRPV1, IQCK, LCE1E, ZDHHC11, KLHL29, LPCAT1, UBE3C, PSKH2, BAZ2A, SFTA2, FAH, PELI2, HDDC2, HSD17B2, ST3GAL2, TMEM168, HLA-DPA1, HSD11B2, MPZL3, SPMIP2, EHMT1, EPAS1, RHPN2, CACHD1, DOCK10, GNMT, ARHGEF16, ABCA5, KCTD12, TLE4, KLRC4, MTHFD1L, ANKRD13A, SHROOM3, GALNT17, SOFU1, COL23A1, CD81, MFSD11, FAM110D, ERI3, CDK2AP1, LMF1, OSER1, PITPNM2, CERK, SNED1, HDAC4, TTC21B, TENM4, CDPF1, NT5M, JAK1, ZNF337, RPS6KA2, MAP10, CMIP, MAP4K3, CDH4, KIF16B, SDK1, FMNL2, PPIL4, SCARA5, TMPRSS9, PTH1R, GLI2, CELSR1, CDC40, CDC42BPB, TESPA1, MYCBPAP, LCT, ARHGEF28, FYN, RAB21, GSTO2, IGFBP6, DDR1, SPTLC2, LOXL1, COL16A1, ANKAR, BCL2L15, TOP1MT, OCA2, B3GNT7, ADARB2, CORO7, DIP2C, TRPM2, SLC60A1, AKAP6, BCAR3, ACTN3, MYOM2, CACNA1S, TTC24, ACAD9, ZNF311, CFAP144, RTP3, DDAH2, CDK9, ACTR3, SLC12A7, NME9, CSNK1G2, ZNF83, PASK, PRB4, SPTBN1, BPIFB2, RNF32, ADGRD1, ESPNL, ADAP1, DHRS7, IRGM, ARSG, STYK1, FMOD, PTGR3, TCF25, C12orf76, PM20D1, CIMIP5, DSCAM, RAB17, SOS1, ZNF696, ZNF649, PFKP, RC3H1, QSOX2, CLEC1A, PPP1R15A, UBE2O, SIK3, B4GALT6, HOXA6, EXT1, PPM1L, RIMBP2, CMTM8, OR12D3, STIM1, GALNS, CP, CIROZ, C4BPA, RIN1, FOXS1, CRADD, FCGBP, MICAL2, RAC2, RETREG2, SKI, PRPF8, AGBL2, SPSB4, PMF1, WASHC5, ZNF709, STK39, KLF7, TG, GRID1, BBS1, HNF4G, SERHL2, DHX58, STK32B, AEN, RASA3, SIGLEC9, YPEL2, SDHA, XXYLT1, DTX4, SLC35F3, FBXW9, S100A5, SHF, FARP2, DNAH7, GABRB1, OR2J3, NEMP2, CLEC17A, S100A2, SLC9D1, ZNF253, ZNF598, UNKL, FYCO1, CASP10, WTIP, LAMA5, GSTP1, LGALS3, UBD, ARHGEF17, ITGB7, EFNA5, RXRA, ADH4, OR2L13, TACR3, SORD, PSORS1C1, ANKFY1, OBSL1, CCDC88B, QRFP, GNB1, TNFAIP8, SLC35D1, C1orf159, BLVRA, SFSWAP, ADCY3, ULK1, TPCN2, ANKK1, LRRN1, CCL16, FANCG, CAVIN1, C5orf52, P2RY1, H1-8, KANK1, KANK4, CD226, GLIS1, TMEM267, ING5

Column: 42003_2022_3353_MOESM10_ESM.xlsx-Supplementary_Data_8-Unnamed_3
Caption: in SNP effects by local African and European ancestry. Lead SNPs at 152 of 126**8**  Supplementary Data 8
Genes (45): LGALS3, ZC3H12D, HLA-DPA1, SPTLC2, ULK1, EFNA5, NRBP2, GLIS1, HSD17B2, BBS1, SPTBN1, RASA3, CIMIP5, SPIDR, PMF1, SLC60A1, ACTR3, UBE2O, ANKK1, CCS, TOP1MT, AKAP6, SYNGAP1, EHMT1, EP400, ZNF709, DSCAM, OR12D3, OCA2, CDK2AP1, DDR1, S100A14, MYOM2, DTX4, TENM4, ADGRD1, ZNF696, SPSB4, OR2L13, PM20D1, ADARB2, WASHC5, OR2J3, HDAC4, BLVRA

Column: 42003_2022_3353_MOESM3_ESM.xlsx-Supplementary_Data_1-Unnamed_3
Caption: In the VACS discovery group, we identified 708 CpGs (genomic inflation λ = **1**)  Supplementary Data 1
Genes (198): SGMS2, PARD6G, DTX4, LGR6, ASPG, PKD1L2, GPRC5A, PELI2, MYO15B, KANK1, TNFRSF11B, CP, CMIP, ABCA3, SH3BP4, GLI2, PIK3C2B, CCDC152, CDK2AP1, IGFBP6, RNF144A, DHX58, PRKAG3, CERK, ETV6, MTHFD2L, FAH, RXRA, FOXP1, ZC3H12D, PRR16, SCARA5, PCSK4, AGPAT4, ARID5B, SCARB2, GALNT2, OR52K2, MMEL1, SKI, CCL3, DHRS7, RC3H1, DLD, ADAP2, RETREG2, DIRAS1, RTKN2, XXYLT1, CD226, OR2J3, ITGB7, TRIB3, CDC40, PCNX4, SOFU1, SOS1, OCA2, HSD17B2, VWF, NXPH4, BAZ2A, KBTBD11, PHLPP1, RBAK, TNR, GALNT17, CIMIP5, LCT, AKNA, ICAM5, RPS16, CTRC, SNED1, EPAS1, CBS, LINGO3, ZBED4, CCL4, S100A2, FSTL3, CACHD1, SLC1A7, H1-1, CCDC146, GPR68, TK2, DIP2C, ZNF423, BCAR3, SORCS2, CBFA2T3, TRAPPC12, ZNF696, WTIP, CYRIA, TMEM232, DUSP29, HERC2, RILP, CNN1, TM4SF18, IQCK, SRMS, FYCO1, ZNF253, CCDC88B, CWC25, LCE2D, SPOCD1, CARMIL2, PRAM1, TOP1MT, COL16A1, KIF24, MAP10, LPCAT1, STAC2, HSD17B12, CD300A, EHMT1, CD81, SLC12A7, GSTO2, MMP23B, RIN3, KIAA1217, PTGIS, RACK1, VNN1, H1-8, FBXL16, CHIT1, SLC10A1, DGKI, SFSWAP, MCF2L2, CST6, CCDC24, RASA3, TNS3, TBC1D19, HOXB2, NCS1, ANKAR, FGD4, FMOD, CRIP1, TRRAP, ZFPM2, SSU72, GALNT9, ZDHHC11, B4GALT6, SORD, SDK1, ACKR3, ARHGEF10, UNC13D, ZBTB16, TMPRSS9, OBSL1, SH3PXD2A, FKBP8, RADIL, SGK3, NABP2, TMCO6, UBD, IRGM, MYCBPAP, SLC25A37, OBSCN, TLE1, PPP3CC, TENM4, GPR161, AEN, MACROD1, GNB1, FYN, DNAI2, CDC42EP1, SH3BP5L, AKAP6, ARSJ, ADAP1, TM4SF1, SLC12A8, RCBTB1, ARSG, SPSB4, TRPV3, HOXA6, ADPRH, NXN, GABRB1, AXIN2

Column: 42003_2022_3353_MOESM9_ESM.xlsx-Supplementary_Data_7-Unnamed_3
Caption: association as the representative SNP for each meQTL clump (methods). The conventional model identified 43,0**7**  Supplementary Data 7
Genes (258): DTX4, SERHL2, TNFAIP8, FYCO1, SPTBN1, IQCK, SPMIP2, DOCK10, FBXW9, UBE3C, ZCCHC14, UNKL, DNAH7, PPP1R15A, CELSR1, PRPF8, LAMA5, HSD17B2, CCL16, TLE4, RC3H1, PM20D1, SIGLEC9, OSER1, CDK9, CASP10, CERK, C12orf76, LMTK1, STK32B, UBE2O, RASA3, SDHA, CFAP144, SNED1, B3GNT7, LOXL1, TENM4, COL23A1, NT5M, BAZ2A, CLEC17A, STYK1, RAB21, SOS1, CDH4, RIN1, ITGB7, MPZL3, GALNS, SHROOM3, ZNF83, HNF4G, ING5, UBD, ZNF598, KLHL29, LMF1, FAM110D, SCARA5, LGALS3, CCS, AEN, CD226, LPCAT1, RAC2, PPM1L, ADARB2, P2RY1, BPIFB2, TG, FMNL2, DDAH2, CAVIN1, FANCG, AGBL2, PITPNM2, SLC60A1, SLC35F3, SLC9D1, DHX58, CDC42BPB, NOD1, CMIP, SYNGAP1, WTIP, PPIL4, SKI, ZNF709, PRB4, ERI3, DDR1, LUC7L2, OR12D3, TMEM168, ADH4, TCEANC2, SLC12A7, RXRA, ABCA5, CDC40, ADGRD1, KLF7, TMEM267, SDK1, BCL2L15, TAGLN2, C4BPA, SHF, ARHGEF28, IRGM, SFSWAP, AKAP6, MYOM2, PELI2, MRAP2, STIM1, MAP4K3, GLI2, TACR3, PMF1, OR2L13, ACAD9, LCE1E, STK39, ADAP1, PSKH2, PFKP, GNB1, BBS1, FARP2, CACHD1, GALNT9, TRPV1, MFSD11, SPIDR, CACNA1S, SPSB4, EFNA5, C1orf159, YPEL2, ARHGEF16, ZNF696, EP400, BCAR3, ZNF337, GNMT, CD81, LRRN1, MYCBPAP, CARMIL2, BLVRA, SOFU1, CIMIP5, TESPA1, PASK, IGFBP6, PTGR3, ZNF649, KANK4, ARHGEF17, RPS6KA2, HSD11B2, TCF25, AIG1, KIF16B, MTHFD1L, ACTR3, WASHC5, NEMP2, RNF32, SLC35E2B, ADCY3, TTC21B, ZNF311, FYN, NRBP2, EPAS1, SYCE1, GABRB1, RTP3, EHMT1, TTC24, ZC3H12D, ANKK1, S100A2, FOXS1, C5orf52, FBXL16, FMOD, ANKRD13A, S100A5, FAH, QRFP, SPTLC2, FCGBP, CDPF1, HOXA6, HDDC2, RBAK, GSTP1, KLRC4, CCDC88B, PRR16, ACTN3, SFTA2, LCT, PSORS1C1, SLC35D1, SORD, ESPNL, GSTO2, TOP1MT, DHRS7, HLA-DPA1, MICAL2, TPCN2, TRPM2, ATOSA, DIP2C, COL16A1, GLIS1, CDK2AP1, GRID1, HDAC4, CLEC1A, TMPRSS9, MAP10, OCA2, CRADD, SIK3, OBSL1, PTH1R, RETREG2, XXYLT1, CMTM8, RIMBP2, RHPN2, ST3GAL2, ANKFY1, GALNT17, JAK1, ULK1, KANK1, DSCAM, B4GALT6, SRMS, OR2J3, S100A14, CIROZ, ZNF253, RBP7, RAB17, CORO7, QSOX2, ARSG, CSNK1G2, NME9

Column: 42003_2022_3353_MOESM5_ESM.xlsx-Supplementary_Data_3-Unnamed_3
Caption: In the VACS discovery group, we identified 708 CpGs (genomic inflation λ = 1.18), **3**  Supplementary Data 3
Genes (337): DOCK10, GLIS1, B3GNT7, FYN, TNFAIP8, PRR16, OR12D3, PRKCE, RXRA, NRBP2, SORD, SYNGAP1, CARMIL2, SLC12A7, OR2L13, ADARB2, TENM4, B4GALT6, PPP1R15A, BAZ2A, S100A2, UNC13D, CD81, GSTP1, PRKG2, EXT1, CIROZ, FMNL2, ZNF598, MICAL2, MCF2L2, CDC40, SECTM1, RHPN2, CMTM8, CFAP144, SH3BP4, TKFC, TRPV1, HLA-DPA1, LCT, BCAR3, MPZL3, MYOM2, GALNT2, SPMIP2, RAC2, CAPN15, TG, BCL2L15, LAMA5, SPIDR, RIMBP2, OR2J3, MTHFD1L, CDPF1, ACTN3, GNAI1, ZNF83, C12orf76, AXIN2, DTX4, OSER1, P2RY1, SFSWAP, EPAS1, MMADHC, PMF1, VSIG2, ESPNL, GSTO2, TMEM100, ZNF696, PSORS1C1, TMPRSS9, TCEANC2, HNF4G, MAP4K3, MAP10, OCA2, GALNS, TRPV3, QRFP, C4BPA, SAMD11, DSCAM, SPTBN1, NOC2L, HDDC2, LRRN1, CMIP, TMEM168, CCL3, LMF1, ACKR3, GNB1, PTGR3, FMOD, SRMS, ST3GAL2, EFNA5, ZNF311, YPEL2, GLI2, WTIP, TENM2, ADCY9, SORCS2, SH3BP5L, CDK9, SLC9D1, DCXR, KCNH5, ARHGEF28, PASK, FANCG, FOXN3, CCS, KIF16B, UQCC2, RTP3, TMEM240, FAH, NXN, MRPS2, EP400, NABP2, SFTA2, AKAP6, FBXL16, KLHDC8A, ANKK1, UNKL, FAM110D, STIM1, C5orf52, STK39, XXYLT1, SLC60A1, CLEC17A, DNAH7, PSKH2, UBD, SHROOM3, ATOSA, CCDC85C, CD226, KANK1, MYCBPAP, LMTK1, ZNF337, FYCO1, TRPM2, SLC35E2B, RC3H1, PM20D1, NR5A1, ERI3, ING5, NOD1, KLF7, ABCA5, IL17RD, CACHD1, ACAD9, SERHL2, TCEA3, S100A5, CDCP1, KCTD12, CASP10, ZNF253, CDC42BPB, UBE3C, SLC35D1, OBSL1, GRID1, RAB21, RETREG2, PRPF8, MRAP2, KLHL29, ARHGAP10, HSD17B2, STK32B, ZNF709, PRKAG3, CCDC102A, EHMT1, H1-8, RPS6KA2, WASHC5, HOXA6, CSNK1G2, AEN, LCE1E, BLVRA, SIK3, RBAK, GNMT, PFKP, CNN1, TRPM8, TMEM267, PLXNA4, MTHFD2L, TCF25, ANKAR, FBXW9, IQCK, MACROD1, NEMP2, METTL24, FARP2, CLEC1A, SPTLC2, CBFA2T3, CD300A, SLC35F3, ARHGEF17, SSU72, ACTR3, MFSD11, NME9, KLRC4, GABRB1, CRIP1, TTC9B, LAMA1, TTC21B, PLEKHA2, RNF32, PELI2, ETV6, ZDHHC11, PPM1L, CCDC88B, RIN1, COL5A1, ADAP2, CS, RBP7, SDC3, SDHA, PSMA7, CRADD, JAK1, CCL16, TTC24, CORO7, COL16A1, LUC7L2, FOXK1, LAMP1, SHF, ADH4, LGALS3, SIGLEC9, IGFBP6, CP, STYK1, ARSG, LOXL1, SNED1, SPSB4, FCGBP, SOS1, S100A14, SYCE1, CELSR1, TLE4, CDH4, PPIL4, DIP2C, CERK, HDAC4, CAVIN1, PRB4, BPIFB2, SPEG, SCARA5, SDK1, TESPA1, PIGS, PTH1R, PITPNM2, DHRS7, FOXS1, GPRC5A, TBC1D19, C1orf159, CIMIP5, AGPAT4, F13A1, AHRR, RAB17, LPCAT1, AGBL2, TNFRSF10A, ULK1, SKI, ANKRD13A, TACR3, ITGB7, RB1, BBS1, ADCY3, GALNT17, ZCCHC14, ZC3H12D, AIG1, DHX58, CDK2AP1, ARHGEF10L, ADGRD1, CAP2, SOFU1, GALNT9, TPCN2, COL23A1, DDR1, ZNF649, RASA3, ARHGEF16, DDAH2, ANKFY1, IRGM, HSD11B2, CACNA1S, HK3, UBE2O, TOP1MT, TAGLN2, QSOX2, ADAP1, NT5M, KANK4
